Paper: PMC7336760
Source: Rummagene, which extracts columns of genes from supplementary tables. Genes are given as human symbols even where the study used another organism, and not in the table's order.

Column: MGG3-8-e1106-s002.xlsx-Table1-Unnamed_1
Caption: McLachlan algorithm (McLachlan, 1982) as implemented in the program ProFit (Martin, A.C.R., http://www.bioinf.org.uk/software/profit/) (Table **S4**)  Click here for additional data file
Genes (45): CHRNA1, CHRNA10, CHRNA2, CHRNA3, CHRNA4, CHRNA5, CHRNA6, CHRNA7, CHRNA9, CHRNB1, CHRNB2, CHRNB3, CHRNB4, CHRND, CHRNE, CHRNG, GABRA1, GABRA2, GABRA3, GABRA4, GABRA5, GABRA6, GABRB1, GABRB2, GABRB3, GABRD, GABRE, GABRG1, GABRG2, GABRG3, GABRP, GABRQ, GABRR1, GABRR2, GABRR3, GLRA1, GLRA2, GLRA3, GLRB, HTR3A, HTR3B, HTR3C, HTR3D, HTR3E, ZACN
